Source: Rummagene, which extracts columns of genes from supplementary tables. Genes are given as human symbols even where the study used another organism, and not in the table's order.

Genes (82): ARID1A ARID2 ARID4A ARID4B ASCC3 ASH1L ASXL1 ATF7IP ATM ATR ATRX AUTS2 BCOR BPTF BRCA2 BRIP1 CBX8 CDKN2A CHD7 CHD8 CKAP5 CREBBP CTNNB1 DICER1 DOCK7 EHMT1 EP300 ERBB4 EZH2 FANCM FBXW7 HDAC4 HDAC9 HUWE1 KANSL1 KDM5B KDM6A KMT2A KMT2B KMT2C KMT2D KMT2E LRP2 LRRK2 MCM2 MTOR NCOR1 NIPBL NSD1 NUP205 PBRM1 POLA1 POLE PRDM9 PRKCA PRKDC PTEN RAG1 RB1 RBL2 REV3L RIF1 SETD1B SETD2 SHANK2 SHPRH SMAD4 SMC3 SMC4 SRCAP STAG2 TEP1 TET2 TP53 TP53BP1 TPR TTF1 UBR5 WDR70 YEATS2 ZBTB20 ZNF451
Column: 41598_2023_34161_MOESM5_ESM.xlsx-SuppTable4-Unnamed_1; 41598_2023_34161_MOESM5_ESM.xlsx-SuppTable4-Unnamed_3
Caption: druggable genes are not necessarily expected to be previously studied and known (Supplementary Table **4**)  Supplementary Table 4

Genes (128): ACE2 ADORA2B AKT1 ANO1 ATP1A1 BCL2A1 BCL2L10 BDKRB2 BIRC2 BRAF C5 CACNA1H CASP7 CCL11 CD3E CDH3 CDK12 CDK13 CDK14 CDK20 CHRNA1 CHRNA5 CLDN18 CPT1B CPT2 CSF2RB DGAT1 DHCR24 DHODH DPEP1 EDNRB EGFR EPHA2 EPHA3 EPHB4 F12 FDPS FNTA FRK FZD7 FZD8 GABBR1 GART GPD2 GRM2 GSK3A HMGCR HNF4A HSD11B2 HSP90AA1 HTR1D IDH2 IGF1 IL23A ITGAV ITGB1 ITGB7 KCNG1 KCNH8 KCNK9 KCNN4 KCNQ4 KEAP1 KIF11 LCK MAOA MAP3K10 MAP3K11 MAPKAPK5 MCL1 METAP2 MMP1 MMP3 MUC1 NAE1 NAMPT NCSTN NOTCH1 NOTCH3 NPC1L1 P2RY2 PAH PDE4B PDE4D PDE6A PDE7A PIK3CA PIK3CB PIK3R1 PIM1 PLA2G10 PLK4 POLA2 PPARD PPAT PSENEN PSMB4 PSMB7 PTAFR PTGDR PTGER3 PTGIR RARG RET ROCK1 ROCK2 RORC RPS6KB2 RXRG S1PR5 SDC1 SELP TFRC TH TNC TNF TNFRSF10A TNFRSF8 TNNC1 TNNI3 TUBB TUBB4B UBA3 UGCG UMPS VKORC1 XPNPEP1 XPO1
Column: 41598_2023_34161_MOESM5_ESM.xlsx-SuppTable4-Unnamed_2; 41598_2023_34161_MOESM5_ESM.xlsx-SuppTable4-Unnamed_4
Caption: druggable genes are not necessarily expected to be previously studied and known (Supplementary Table **4**)  Supplementary Table 4

Genes (949): ABAT ABCA1 ABCB1 ABCC8 ABCC9 ABL1 ACE ACE2 ACHE ACVR2B ACVRL1 ADA ADH1A ADH1B ADH1C ADH4 ADH5 ADH6 ADH7 ADORA1 ADORA2A ADORA2B ADORA3 ADRA1A ADRA1B ADRA1D ADRA2A ADRA2B ADRA2C ADRB1 ADRB2 ADRB3 AGTR1 AKR1B1 AKT1 AKT2 AKT3 ALDH2 ALDH5A1 ALK ALOX12 ALOX5 ALOX5AP AMY2A ANGPT2 ANGPTL3 ANO1 ANPEP AOC1 AOPEP APH1A APH1B APP AR ARAF ATP1A1 ATP1A2 ATP1A3 ATP1A4 ATP4A ATR AURKA AURKB AURKC AVPR1A AVPR1B AVPR2 AXL BACE1 BCHE BCL2 BCL2A1 BCL2L1 BCL2L10 BCL2L2 BCR BDKRB1 BDKRB2 BHMT BHMT2 BIRC2 BIRC3 BLK BRAF BTK C5 C5AR1 CA1 CA12 CA13 CA14 CA2 CA3 CA4 CA5A CA5B CA6 CA7 CA9 CACNA1A CACNA1B CACNA1C CACNA1D CACNA1F CACNA1G CACNA1H CACNA1I CACNA1S CACNA2D1 CACNA2D2 CALCB CALCRL CASP1 CASP10 CASP14 CASP2 CASP3 CASP4 CASP5 CASP6 CASP7 CASP8 CASP9 CASR CCKAR CCKBR CCL11 CCL2 CCN2 CCND1 CCR1 CCR2 CCR4 CCR5 CCR9 CD14 CD19 CD2 CD22 CD248 CD27 CD274 CD276 CD28 CD33 CD37 CD38 CD3D CD3E CD3G CD4 CD40 CD40LG CD44 CD52 CD70 CD79B CD80 CDC7 CDH3 CDK1 CDK10 CDK11B CDK12 CDK13 CDK14 CDK15 CDK16 CDK17 CDK18 CDK19 CDK2 CDK20 CDK3 CDK4 CDK5 CDK6 CDK7 CDK8 CDK9 CEACAM5 CETP CFD CFTR CHEK1 CHEK2 CHRM1 CHRM2 CHRM3 CHRM4 CHRM5 CHRNA1 CHRNA10 CHRNA3 CHRNA4 CHRNA5 CHRNA6 CHRNA7 CHRNA9 CHRNB1 CHRNB2 CHRNB4 CHRND CHRNE CHRNG CHURC1-FNTB CLCN2 CLDN18 CNR1 CNR2 COMT CPS1 CPT1B CPT2 CRBN CRHR1 CSF1R CSF2 CSF2RA CSF2RB CSF3R CSNK2A1 CTLA4 CTSK CUL4A CXCL10 CXCL8 CXCR1 CXCR2 CXCR4 CYP11A1 CYP11B1 CYP17A1 CYP19A1 CYP26A1 CYP3A4 CYP3A43 CYP3A5 CYP3A7 CYP3A7-CYP3A51P CYSLTR1 DDB1 DDC DDR2 DGAT1 DHCR24 DHFR DHODH DIO1 DKK1 DLL4 DNMT1 DNMT3A DNPEP DPEP1 DPP4 DPYD DRD1 DRD2 DRD3 DRD4 DRD5 EDNRA EDNRB EGFL7 EGFR EGLN1 EGLN2 EGLN3 ENG ENPEP EPCAM EPHA1 EPHA10 EPHA2 EPHA3 EPHA4 EPHA5 EPHA6 EPHA7 EPHA8 EPHB1 EPHB2 EPHB3 EPHB4 EPHB6 ERAP1 ERAP2 ERBB2 ERBB3 ERBB4 ESR1 ESR2 ESRRG F10 F12 F2 F2R F8 FAAH FAP FCER2 FCGR1A FCGR3A FDFT1 FDPS FFAR1 FGF1 FGF23 FGFR1 FGFR2 FGFR3 FGFR4 FGR FKBP1A FLT1 FLT3 FLT4 FN1 FNTA FNTB FOLH1 FOLR1 FRK FYN FZD1 FZD2 FZD5 FZD7 FZD8 GAA GABBR1 GABBR2 GABRA1 GABRA2 GABRA3 GABRA4 GABRA5 GABRA6 GABRB1 GABRB2 GABRB3 GABRG1 GABRG2 GABRG3 GABRQ GART GBA1 GCGR GGCX GHSR GLA GLRA1 GNRHR GPA33 GPD2 GPNMB GRIA1 GRIA2 GRIA3 GRIA4 GRIK1 GRIK2 GRIK3 GRIK4 GRIK5 GRIN1 GRIN2A GRIN2B GRIN2C GRIN2D GRIN3A GRIN3B GRM2 GRM3 GRM5 GSK3A GSK3B GSR GSTP1 GUCY1B1 HBA1 HBA2 HBB HCK HCN4 HCRTR1 HCRTR2 HDAC1 HDAC10 HDAC11 HDAC2 HDAC3 HDAC4 HDAC5 HDAC6 HDAC7 HDAC8 HDAC9 HGF HLA-DRB1 HLA-DRB5 HMGCR HNF4A HPD HRH1 HRH2 HRH3 HRH4 HSD11B1 HSD11B2 HSD3B2 HSP90AA1 HSP90AB1 HTR1A HTR1B HTR1D HTR1E HTR1F HTR2A HTR2B HTR2C HTR3A HTR3B HTR3C HTR3D HTR3E HTR4 HTR5A HTR6 HTR7 ICAM1 ICOS IDH2 IDO1 IFNA1 IFNA10 IFNA14 IFNA16 IFNA17 IFNA2 IFNA21 IFNA4 IFNA5 IFNA6 IFNA7 IFNA8 IFNAR1 IFNG IGF1 IGF1R IGF2 IKBKB IL12A IL12B IL13 IL15 IL17A IL17RA IL18 IL1B IL1R1 IL22 IL23A IL2RA IL2RB IL4 IL4R IL5 IL6 IL6R IL6ST IL9 IMPA1 IMPDH1 IMPDH2 INSR ITGA2 ITGA4 ITGA5 ITGAL ITGAV ITGB1 ITGB3 ITGB5 ITGB6 ITGB7 ITK JAK1 JAK2 JAK3 KCNA1 KCNA10 KCNA2 KCNA3 KCNA4 KCNA5 KCNA7 KCNB1 KCNB2 KCNC1 KCNC2 KCNC3 KCNC4 KCND1 KCND2 KCND3 KCNF1 KCNG1 KCNG2 KCNG3 KCNG4 KCNH1 KCNH2 KCNH3 KCNH4 KCNH5 KCNH6 KCNH7 KCNH8 KCNJ11 KCNJ2 KCNJ8 KCNK10 KCNK18 KCNK2 KCNK3 KCNK9 KCNMA1 KCNN4 KCNQ1 KCNQ2 KCNQ3 KCNQ4 KCNQ5 KCNS1 KCNS2 KCNS3 KCNV1 KCNV2 KDR KEAP1 KIF11 KIR2DL1 KIR2DL3 KIT KLKB1 LAP3 LCK LINC02210-CRHR1 LINGO1 LIPF LNPEP LOXL2 LTA LTB4R LTBR LVRN LY96 LYN MADCAM1 MAG MALT1 MAOA MAOB MAP2K1 MAP2K2 MAP3K1 MAP3K10 MAP3K11 MAP3K12 MAP3K13 MAP3K5 MAP3K9 MAPK1 MAPK10 MAPK11 MAPK14 MAPK3 MAPK8 MAPK9 MAPKAPK2 MAPKAPK5 MC4R MCL1 MET METAP1 METAP1D METAP2 MFGE8 MGAM MGAM2 MLNR MME MMP1 MMP12 MMP13 MMP2 MMP3 MMP7 MMP8 MMP9 MPL MS4A1 MSLN MST1R MSTN MTNR1A MTNR1B MTOR MTTP MUC1 MUC16 MUC5AC MYH6 MYH7 MYH7B MYL2 MYL3 MYL4 MYL7 NAE1 NAMPT NCAM1 NCSTN NDUFA10 NFE2L2 NGF NISCH NOD2 NOTCH1 NOTCH2 NOTCH3 NPC1L1 NPEPPS NPY5R NQO1 NR1H2 NR1H3 NR1H4 NR3C1 NR3C2 NRP1 NTRK1 NTRK2 NTRK3 NTSR1 ODC1 OPRD1 OPRK1 OPRL1 OPRM1 OXTR P2RX3 P2RX7 P2RY12 P2RY2 P4HTM PAH PAK4 PARP1 PARP2 PARP3 PCSK9 PDCD1 PDCD1LG2 PDE10A PDE1A PDE1B PDE1C PDE2A PDE3A PDE3B PDE4A PDE4B PDE4C PDE4D PDE5A PDE6A PDE6B PDE6C PDE6D PDE6G PDE6H PDE7A PDE7B PDE8A PDE8B PDE9A PDGFB PDGFRA PDGFRB PDK1 PDK2 PDK3 PDK4 PDPK1 PGF PGR PIK3CA PIK3CB PIK3CD PIK3CG PIK3R1 PIK3R2 PIK3R3 PIK3R5 PIM1 PIM2 PIM3 PLA2G10 PLA2G2A PLA2G5 PLA2G7 PLAT PLG PLK1 PLK4 PNLIP PNP POLA1 POLA2 POLD1 POLD2 POLD3 POLD4 POLE POLE2 POLE3 PPARA PPARD PPARG PPAT PRIM1 PRIM2 PRKACA PRKACB PRKACG PRKCA PRKCB PRKCD PRKCE PRKCG PRKCH PRKCI PRKCQ PRKCZ PRKD1 PRKD3 PRKDC PSEN1 PSEN2 PSENEN PSMA1 PSMA2 PSMA3 PSMA4 PSMA5 PSMA6 PSMA7 PSMA8 PSMB1 PSMB10 PSMB11 PSMB2 PSMB3 PSMB4 PSMB5 PSMB6 PSMB7 PSMB8 PSMB9 PTAFR PTGDR PTGDR2 PTGDS PTGER1 PTGER2 PTGER3 PTGER4 PTGFR PTGIR PTGS1 PTGS2 PTK2 PTK2B PTK6 PTPRC RAF1 RARA RARB RARG RBX1 REN RET RNPEP RNPEPL1 ROCK1 ROCK2 RORC RPE65 RPS6KB1 RPS6KB2 RRM1 RRM2 RTN4 RXRA RXRB RXRG RYR1 RYR3 S1PR1 S1PR2 S1PR3 S1PR4 S1PR5 SCN10A SCN11A SCN1A SCN2A SCN3A SCN4A SCN5A SCN7A SCN8A SCN9A SCNN1A SCNN1B SCNN1G SDC1 SELE SELL SELP SERPINE1 SI SIGMAR1 SLAMF7 SLC10A2 SLC12A1 SLC12A3 SLC18A2 SLC22A11 SLC22A12 SLC22A6 SLC22A8 SLC29A1 SLC44A4 SLC5A1 SLC5A2 SLC6A1 SLC6A2 SLC6A3 SLC6A4 SLC6A9 SLC9A3 SMO SOAT1 SOST SRC SRD5A1 SRD5A2 SRD5A3 SRMS STEAP1 STS SV2A SYK TACR1 TACR2 TACR3 TACSTD2 TBXA2R TBXAS1 TEK TFR2 TFRC TGFB1 TGFB2 TGFB3 TGFBR1 TH THRA THRB TLR4 TLR7 TLR9 TNC TNF TNFRSF10A TNFRSF10B TNFRSF1A TNFRSF8 TNFRSF9 TNFSF11 TNFSF13B TNFSF4 TNNC1 TNNC2 TNNI2 TNNI3 TNNT2 TNNT3 TOP1 TOP1MT TOP2A TOP2B TPBG TPH1 TPH2 TPO TRPA1 TRPM8 TRPV1 TRPV3 TRPV4 TSG101 TSLP TTK TTR TUBB TUBB1 TUBB2A TUBB2B TUBB3 TUBB4A TUBB4B TUBB6 TUBB8 TXNRD1 TYK2 TYMP TYMS TYR TYRP1 UBA3 UGCG UMPS UTS2R VDR VEGFA VKORC1 VWF WEE1 XDH XPNPEP1 XPNPEP2 XPNPEP3 XPO1 YES1
Column: 41598_2023_34161_MOESM3_ESM.xlsx-Druggable_genes-Supplementary_Table_2_includes_a_list_of_all_druggable_genes_with_information_about_the_development_stage_of_drugs_targeting_them
Caption: that have known targeting drugs in advanced stages of development; “Methods” and Supplementary Table **2**  Supplementary Table 2

Genes (951): ABAT ABCA1 ABCB1 ABCC8 ABCC9 ABL1 ACE ACE2 ACHE ACVR2B ACVRL1 ADA ADH1A ADH1B ADH1C ADH4 ADH5 ADH6 ADH7 ADORA1 ADORA2A ADORA2B ADORA3 ADRA1A ADRA1B ADRA1D ADRA2A ADRA2B ADRA2C ADRB1 ADRB2 ADRB3 AGTR1 AKR1B1 AKT1 AKT2 AKT3 ALDH2 ALDH5A1 ALK ALOX12 ALOX5 ALOX5AP AMY2A ANGPT2 ANGPTL3 ANO1 ANPEP AOC1 AOPEP APH1A APH1B APP AR ARAF ATP1A1 ATP1A2 ATP1A3 ATP1A4 ATP4A ATR AURKA AURKB AURKC AVPR1A AVPR1B AVPR2 AXL BACE1 BCHE BCL2 BCL2A1 BCL2L1 BCL2L10 BCL2L2 BCR BDKRB1 BDKRB2 BHMT BHMT2 BIRC2 BIRC3 BLK BRAF BTK C5 C5AR1 CA1 CA12 CA13 CA14 CA2 CA3 CA4 CA5A CA5B CA6 CA7 CA9 CACNA1A CACNA1B CACNA1C CACNA1D CACNA1F CACNA1G CACNA1H CACNA1I CACNA1S CACNA2D1 CACNA2D2 CALCB CALCRL CASP1 CASP10 CASP12 CASP14 CASP2 CASP3 CASP4 CASP5 CASP6 CASP7 CASP8 CASP9 CASR CCKAR CCKBR CCL11 CCL2 CCN2 CCND1 CCR1 CCR2 CCR4 CCR5 CCR9 CD14 CD19 CD2 CD22 CD248 CD27 CD274 CD276 CD28 CD33 CD37 CD38 CD3D CD3E CD3G CD4 CD40 CD40LG CD44 CD52 CD70 CD79B CD80 CDC7 CDH3 CDK1 CDK10 CDK11B CDK12 CDK13 CDK14 CDK15 CDK16 CDK17 CDK18 CDK19 CDK2 CDK20 CDK3 CDK4 CDK5 CDK6 CDK7 CDK8 CDK9 CEACAM5 CETP CFD CFTR CHEK1 CHEK2 CHRM1 CHRM2 CHRM3 CHRM4 CHRM5 CHRNA1 CHRNA10 CHRNA3 CHRNA4 CHRNA5 CHRNA6 CHRNA7 CHRNA9 CHRNB1 CHRNB2 CHRNB4 CHRND CHRNE CHRNG CHURC1-FNTB CLCN2 CLDN18 CNR1 CNR2 COMT CPS1 CPT1B CPT2 CRBN CRHR1 CSF1R CSF2 CSF2RA CSF2RB CSF3R CSNK2A1 CTLA4 CTSK CUL4A CXCL10 CXCL8 CXCR1 CXCR2 CXCR4 CYP11A1 CYP11B1 CYP17A1 CYP19A1 CYP26A1 CYP3A4 CYP3A43 CYP3A5 CYP3A7 CYP3A7-CYP3A51P CYSLTR1 DDB1 DDC DDR2 DGAT1 DHCR24 DHFR DHODH DIO1 DKK1 DLL4 DNMT1 DNMT3A DNPEP DPEP1 DPP4 DPYD DRD1 DRD2 DRD3 DRD4 DRD5 EDNRA EDNRB EGFL7 EGFR EGLN1 EGLN2 EGLN3 ENG ENPEP EPCAM EPHA1 EPHA10 EPHA2 EPHA3 EPHA4 EPHA5 EPHA6 EPHA7 EPHA8 EPHB1 EPHB2 EPHB3 EPHB4 EPHB6 ERAP1 ERAP2 ERBB2 ERBB3 ERBB4 ESR1 ESR2 ESRRG F10 F12 F2 F2R F8 FAAH FAP FCER2 FCGR1A FCGR3A FDFT1 FDPS FFAR1 FGF1 FGF23 FGFR1 FGFR2 FGFR3 FGFR4 FGR FKBP1A FLT1 FLT3 FLT4 FN1 FNTA FNTB FOLH1 FOLR1 FRK FYN FZD1 FZD2 FZD5 FZD7 FZD8 GAA GABBR1 GABBR2 GABRA1 GABRA2 GABRA3 GABRA4 GABRA5 GABRA6 GABRB1 GABRB2 GABRB3 GABRG1 GABRG2 GABRG3 GABRQ GART GBA1 GCGR GGCX GHSR GLA GLRA1 GNRHR GPA33 GPD2 GPNMB GRIA1 GRIA2 GRIA3 GRIA4 GRIK1 GRIK2 GRIK3 GRIK4 GRIK5 GRIN1 GRIN2A GRIN2B GRIN2C GRIN2D GRIN3A GRIN3B GRM2 GRM3 GRM5 GSK3A GSK3B GSR GSTP1 GUCY1B1 HBA1 HBA2 HBB HCK HCN4 HCRTR1 HCRTR2 HDAC1 HDAC10 HDAC11 HDAC2 HDAC3 HDAC4 HDAC5 HDAC6 HDAC7 HDAC8 HDAC9 HGF HLA-DRB1 HLA-DRB5 HMGCR HNF4A HPD HRH1 HRH2 HRH3 HRH4 HSD11B1 HSD11B2 HSD3B2 HSP90AA1 HSP90AB1 HTR1A HTR1B HTR1D HTR1E HTR1F HTR2A HTR2B HTR2C HTR3A HTR3B HTR3C HTR3D HTR3E HTR4 HTR5A HTR6 HTR7 ICAM1 ICOS IDH2 IDO1 IFNA1 IFNA10 IFNA14 IFNA16 IFNA17 IFNA2 IFNA21 IFNA4 IFNA5 IFNA6 IFNA7 IFNA8 IFNAR1 IFNG IGF1 IGF1R IGF2 IKBKB IL12A IL12B IL13 IL15 IL17A IL17RA IL18 IL1B IL1R1 IL22 IL23A IL2RA IL2RB IL4 IL4R IL5 IL6 IL6R IL6ST IL9 IMPA1 IMPDH1 IMPDH2 INSR ITGA2 ITGA4 ITGA5 ITGAL ITGAV ITGB1 ITGB3 ITGB5 ITGB6 ITGB7 ITK JAK1 JAK2 JAK3 KCNA1 KCNA10 KCNA2 KCNA3 KCNA4 KCNA5 KCNA7 KCNB1 KCNB2 KCNC1 KCNC2 KCNC3 KCNC4 KCND1 KCND2 KCND3 KCNF1 KCNG1 KCNG2 KCNG3 KCNG4 KCNH1 KCNH2 KCNH3 KCNH4 KCNH5 KCNH6 KCNH7 KCNH8 KCNJ11 KCNJ2 KCNJ8 KCNK10 KCNK18 KCNK2 KCNK3 KCNK9 KCNMA1 KCNN4 KCNQ1 KCNQ2 KCNQ3 KCNQ4 KCNQ5 KCNS1 KCNS2 KCNS3 KCNV1 KCNV2 KDR KEAP1 KIF11 KIR2DL1 KIR2DL3 KIT KLKB1 LAP3 LCK LINC02210-CRHR1 LINGO1 LIPF LNPEP LOXL2 LTA LTB4R LTBR LVRN LY96 LYN MADCAM1 MAG MALT1 MAOA MAOB MAP2K1 MAP2K2 MAP3K1 MAP3K10 MAP3K11 MAP3K12 MAP3K13 MAP3K5 MAP3K9 MAPK1 MAPK10 MAPK11 MAPK14 MAPK3 MAPK8 MAPK9 MAPKAPK2 MAPKAPK5 MC4R MCL1 MET METAP1 METAP1D METAP2 MFGE8 MGAM MGAM2 MLNR MME MMP1 MMP12 MMP13 MMP2 MMP3 MMP7 MMP8 MMP9 MPL MS4A1 MSLN MST1R MSTN MTNR1A MTNR1B MTOR MTTP MUC1 MUC16 MUC5AC MYH6 MYH7 MYH7B MYL2 MYL3 MYL4 MYL7 NAE1 NAMPT NCAM1 NCSTN NDUFA10 NFE2L2 NGF NISCH NOD2 NOTCH1 NOTCH2 NOTCH3 NPC1L1 NPEPL1 NPEPPS NPY5R NQO1 NR1H2 NR1H3 NR1H4 NR3C1 NR3C2 NRP1 NTRK1 NTRK2 NTRK3 NTSR1 ODC1 OPRD1 OPRK1 OPRL1 OPRM1 OXTR P2RX3 P2RX7 P2RY12 P2RY2 P4HTM PAH PAK4 PARP1 PARP2 PARP3 PCSK9 PDCD1 PDCD1LG2 PDE10A PDE1A PDE1B PDE1C PDE2A PDE3A PDE3B PDE4A PDE4B PDE4C PDE4D PDE5A PDE6A PDE6B PDE6C PDE6D PDE6G PDE6H PDE7A PDE7B PDE8A PDE8B PDE9A PDGFB PDGFRA PDGFRB PDK1 PDK2 PDK3 PDK4 PDPK1 PGF PGR PIK3CA PIK3CB PIK3CD PIK3CG PIK3R1 PIK3R2 PIK3R3 PIK3R5 PIM1 PIM2 PIM3 PLA2G10 PLA2G2A PLA2G5 PLA2G7 PLAT PLG PLK1 PLK4 PNLIP PNP POLA1 POLA2 POLD1 POLD2 POLD3 POLD4 POLE POLE2 POLE3 PPARA PPARD PPARG PPAT PRIM1 PRIM2 PRKACA PRKACB PRKACG PRKCA PRKCB PRKCD PRKCE PRKCG PRKCH PRKCI PRKCQ PRKCZ PRKD1 PRKD3 PRKDC PSEN1 PSEN2 PSENEN PSMA1 PSMA2 PSMA3 PSMA4 PSMA5 PSMA6 PSMA7 PSMA8 PSMB1 PSMB10 PSMB11 PSMB2 PSMB3 PSMB4 PSMB5 PSMB6 PSMB7 PSMB8 PSMB9 PTAFR PTGDR PTGDR2 PTGDS PTGER1 PTGER2 PTGER3 PTGER4 PTGFR PTGIR PTGS1 PTGS2 PTK2 PTK2B PTK6 PTPRC RAF1 RARA RARB RARG RBX1 REN RET RNPEP RNPEPL1 ROCK1 ROCK2 RORC RPE65 RPS6KB1 RPS6KB2 RRM1 RRM2 RTN4 RXRA RXRB RXRG RYR1 RYR3 S1PR1 S1PR2 S1PR3 S1PR4 S1PR5 SCN10A SCN11A SCN1A SCN2A SCN3A SCN4A SCN5A SCN7A SCN8A SCN9A SCNN1A SCNN1B SCNN1G SDC1 SELE SELL SELP SERPINE1 SI SIGMAR1 SLAMF7 SLC10A2 SLC12A1 SLC12A3 SLC18A2 SLC22A11 SLC22A12 SLC22A6 SLC22A8 SLC29A1 SLC44A4 SLC5A1 SLC5A2 SLC6A1 SLC6A2 SLC6A3 SLC6A4 SLC6A9 SLC9A3 SMO SOAT1 SOST SRC SRD5A1 SRD5A2 SRD5A3 SRMS STEAP1 STS SV2A SYK TACR1 TACR2 TACR3 TACSTD2 TBXA2R TBXAS1 TEK TFR2 TFRC TGFB1 TGFB2 TGFB3 TGFBR1 TH THRA THRB TLR4 TLR7 TLR9 TNC TNF TNFRSF10A TNFRSF10B TNFRSF1A TNFRSF8 TNFRSF9 TNFSF11 TNFSF13B TNFSF4 TNNC1 TNNC2 TNNI2 TNNI3 TNNT2 TNNT3 TOP1 TOP1MT TOP2A TOP2B TPBG TPH1 TPH2 TPO TRPA1 TRPM8 TRPV1 TRPV3 TRPV4 TSG101 TSLP TTK TTR TUBB TUBB1 TUBB2A TUBB2B TUBB3 TUBB4A TUBB4B TUBB6 TUBB8 TXNRD1 TYK2 TYMP TYMS TYR TYRP1 UBA3 UGCG UMPS UTS2R VDR VEGFA VKORC1 VWF WEE1 XDH XPNPEP1 XPNPEP2 XPNPEP3 XPO1 YES1
Column: 41598_2023_34161_MOESM3_ESM.xlsx-Druggable_genes-Unnamed_1
Caption: that have known targeting drugs in advanced stages of development; “Methods” and Supplementary Table **2**  Supplementary Table 2

Genes (414): ABL1 ABRAXAS1 ACD ACTL6A ACTR5 ACTR8 ALKBH1 ALKBH2 ALKBH3 AMN1 APEX1 APEX2 APLF APTX ARID1A ARID1B ARID2 ASF1A ASF1B ATF2 ATM ATP23 ATRX ATXN3 BABAM2 BAP1 BARD1 BAZ1A BAZ1B BCAS2 BLM BRCA1 BRCA2 BRCC3 BRD7 BRIP1 BTG2 CCNA2 CCNB2 CCNB3 CCNC CCND1 CCNE1 CCNH CCNO CDC25A CDC25B CDC5L CDK2 CDK4 CDK7 CDKN1A CDKN2A CENPS CENPX CETN2 CHAF1A CHRAC1 CIB1 CLK2 CLSPN CNOT7 COPS2 COPS3 COPS4 COPS5 COPS6 COPS7A COPS7B COPS8 CRY1 CRY2 CSNK1D CSNK1E CTC1 CUL3 CUL4A CUL5 DAXX DCLRE1A DCLRE1B DDB1 DDB2 DDR1 DDX11 DKC1 DLGAP5 DMC1 DNA2 DNMT1 DUT EID3 ELOA ELOB ELOC EME1 EME2 ERCC1 ERCC2 ERCC3 ERCC4 ERCC5 ERCC6 ERCC8 EXO1 FAAP100 FAAP24 FAN1 FANCA FANCB FANCC FANCD2 FANCE FANCF FANCG FANCI FANCL FANCM FBH1 FEN1 GADD45A GADD45G GAR1 GEN1 GPS1 GTF2H1 GTF2H2 GTF2H3 GTF2H4 GTF2H5 H2AX H2AZ1 HELQ HES1 HFM1 HINFP HLTF HMGB1 HMGB2 HUS1 HUS1B IGHMBP2 INO80 INO80B INO80C INO80D INO80E IP6K3 KAT2A KAT5 LIG1 LIG3 MAD2L2 MBD4 MCRS1 MDC1 MDM2 MDM4 MEN1 MGMT MLH1 MLH3 MMS19 MNAT1 MPG MPLKIP MRE11 MSH2 MSH3 MSH4 MSH5 MSH6 MTOR MUS81 MUTYH MVP MYBBP1A NABP1 NABP2 NBN NCAPD2 NCAPD3 NCAPG NCAPG2 NCAPH NCAPH2 NEIL1 NEIL2 NEIL3 NFATC2IP NFRKB NHP2 NOP10 NSMCE1 NSMCE2 NSMCE3 NSMCE4A NTHL1 NUDT1 OGG1 PALB2 PARG PARP1 PARP2 PARP3 PARP4 PARPBP PAXIP1 PBRM1 PCNA PDS5A PDS5B PER1 PER2 PER3 PIAS1 PIAS2 PIAS3 PIAS4 PIF1 PINX1 PLRG1 PMS1 PMS2 PNKP POLA1 POLB POLD1 POLD2 POLD3 POLD4 POLE POLE2 POLE3 POLE4 POLG POLG2 POLH POLI POLK POLL POLM POLN POLQ POLR2A POLR2B POLR2C POLR2D POLR2E POLR2F POLR2G POLR2H POLR2I POLR2J POLR2K POLR2L POLR3A POT1 PPP4C PPP4R1 PPP4R2 PPP4R3B PPP4R4 PRKCG PRMT6 PRPF19 RAD1 RAD17 RAD18 RAD21 RAD23A RAD23B RAD50 RAD51 RAD51B RAD51C RAD51D RAD52 RAD54B RAD54L RAD9A RAD9B RASSF7 RBBP8 RBX1 RDM1 RECQL RECQL4 RECQL5 REV1 REV3L RFC1 RFC2 RFC3 RFC4 RFC5 RIF1 RMI2 RNF168 RNF4 RNF8 RPA1 RPA2 RPA3 RPA4 RPAIN RPS27L RRM1 RRM2 RRM2B RTEL1 RUVBL1 RUVBL2 SEM1 SETMAR SETX SFR1 SHPRH SIRT1 SLX1A SLX1B SLX4 SMARCA2 SMARCA4 SMARCA5 SMARCAL1 SMARCB1 SMARCC1 SMARCC2 SMARCD1 SMARCE1 SMC1A SMC1B SMC2 SMC3 SMC4 SMC5 SMC6 SMG6 SMUG1 SOD1 SPO11 STAG1 STAG2 STN1 SUMO1 SUMO2 SUMO3 SUMO4 SWI5 TADA3 TCEA1 TDG TDP1 TDP2 TELO2 TEN1 TENT4A TEP1 TERF1 TERF2 TERF2IP TERT TFPT TINF2 TNKS TNP1 TOP1 TOP2A TOP2B TOP3A TOP3B TOPBP1 TP53 TP53BP1 TP73 TREX1 TREX2 TRIM28 TRIP13 TTI1 TTI2 TYMS UBA1 UBA2 UBB UBC UBD UBE2A UBE2B UBE2I UBE2N UBE2NL UBE2T UBE2V1 UBE2V2 UIMC1 UNG UPF1 USP1 UVRAG UVSSA VCP WDR48 WEE1 WRAP53 WRN XAB2 XPA XPC XRCC1 YBX1 ZRANB3 ZSWIM7
Column: 41598_2023_34161_MOESM2_ESM.xlsx-Focus_genes-Supplementary_Table_1_includes_a_list_of_all_focus_genes_with_an_indication_of_the_pathway_they_belong_to
Caption: We devised a uniquely comprehensive workflow for identifying clinically relevant synthetic lethal interactions (Fig. **1**)  Supplementary Table 1

Paper: PMC10148866 (part 1 of 2)
